Paper: PMC13812950
Source: Rummagene, which extracts columns of genes from supplementary tables. Genes are given as human symbols even where the study used another organism, and not in the table's order.

Column: v1.xml-Table_2-Enzyme_regulating_succinylation
Genes (5): CPT1A, PGK1, SUCLG2, MYC, SIRT5
